Paper: PMC13743493
Source: Rummagene, which extracts columns of genes from supplementary tables. Genes are given as human symbols even where the study used another organism, and not in the table's order.

Column: 41598_2026_70919_MOESM10_ESM.xlsx-Full_table-Unnamed_2
Genes (13): PECAM1, FOXP3, CD4, LYVE1, HMMR, CD274, PTPRC, CD68, CD8A, LAG3, NCAM1, CD163, CD14
